Gene lists read by software from the paper's tables and supplementary files (Rummagene). Names were converted to human gene symbols, whatever the organism studied; row order is not kept.

Genes (7): CD34 PECAM1 PTCH1 GLI1 KDR TBXT FOXA2
Column: 1479-5876-7-27.nxml--Gene
Caption: annealing temperatures for primers resulted from extensive literature search and are listed in Table **1**  The sequences of primers, product length and annealing temperatures used in RT-PCR reactionsβ-ActinTFOXA2NeuroDKDRCD34CD31SCLPTCHGLI1ε-globinγ-globinβ-globin

Paper: PMC2680830
